Paper: PMC12183887
Gene lists read by software from the paper's tables and supplementary files (Rummagene). Names were converted to human gene symbols, whatever the organism studied; row order is not kept.

Column: 12960_2025_Article_994.nxml--Item_number
Genes (14): CA9 CA5A CA8 CA13 CA10 CA1 CA2 CA4 CA3 CA14 CA11 CA6 CA12 CA7
